Source: Rummagene, which extracts columns of genes from supplementary tables. Genes are given as human symbols even where the study used another organism, and not in the table's order.

Genes (9): GPX4 ADAMTS5 MMP9 BACH1 ACSL4 MMP13 HMOX1 FBXO22 PTGS2
Column: 13287_2025_Article_4453.nxml-Table_3-Target

Paper: PMC12220210
